Paper: PMC9313845
Gene lists read by software from the paper's tables and supplementary files (Rummagene). Names were converted to human gene symbols, whatever the organism studied; row order is not kept.

Column: CLR-33-524-s001.docx-1-Unnamed_0
Caption: not different between groups either, neither in height nor width, as shown in Table **S1**  Table S1‐S3  Click here for additional data file
Genes (5): MSI1, MSI2, POSTN, RUNX2, SPARC
